Paper: PMC12010839
Source: Rummagene, which extracts columns of genes from supplementary tables. Genes are given as human symbols even where the study used another organism, and not in the table's order.

Column: ns-2448794-397.nxml-Table_1-NR; ns-2448794-397.nxml-Table_2-Variable; ns-2448794-397.nxml-Table_3-NR; ns-2448794-397.nxml-Table_4-NR; ns-2448794-397.nxml-Table_6-Variable
Genes (5): C6, C4A, C3, C7, C5
